Paper: PMC12190189
Source: Rummagene, which extracts columns of genes from supplementary tables. Genes are given as human symbols even where the study used another organism, and not in the table's order.

Column: cells-14-00863.nxml-Table_1-Modification_Type
Genes (13): SAMHD1 AURKA CDC25A ADAM9 HSPA1A PGK1 RUNX2 MSRA MMP2 AR NAA10 TSC2 PLIN2

Column: cells-14-00863.nxml-Table_2-Protein_Symbol
Genes (21): GCN1 MCM3 DENR EXOSC4 EEF1G PA2G4 PSMC5 PDCD11 POLE4 EIF3M MKLN1 GLMN H1-0 H1-4 AIMP1 NUP153 TIMM8B SRP68 CHORDC1 WTAP RPL11
